Paper: PMC4297426
Gene lists read by software from the paper's tables and supplementary files (Rummagene). Names were converted to human gene symbols, whatever the organism studied; row order is not kept.

Column: 12985_2014_Article_228.nxml--Unnamed_0
Caption: both 30°C and 37°C as a qualitative metric of the protein-protein interaction’s strength (Figure **2**)  Summary of affinity of bait-prey interactionsGenePAICSMSANTD3FLJ30306PA28BKCTD9ACOT13TRA2BSLC30A9ATP1B1CKAP5
Genes (9): ACOT13, ATP1B1, CKAP5, KCTD9, MSANTD3, PAICS, PSME2, SLC30A9, TRA2B
